Paper: PMC11832947
Gene lists read by software from the paper's tables and supplementary files (Rummagene). Names were converted to human gene symbols, whatever the organism studied; row order is not kept.

Column: main.nxml-Table_3-Gene
Genes (6): MET CDK6 EGFR KRAS BRAF TP53
